Paper: PMC8744846
Source: Rummagene, which extracts columns of genes from supplementary tables. Genes are given as human symbols even where the study used another organism, and not in the table's order.

Column: cancers-14-00204.nxml--CD_Marker
Caption: CD227. These CD markers are more frequently expressed in malignancy than in benign tumors (**Table 4**)  CD marker expression in thyroid lesionsCD5MMEFUT4MS4A1TNFRSF8CD44NCAM1B3GAT1NT5ECD99KITALCAMMUC1
Genes (12): ALCAM, B3GAT1, CD44, CD5, CD99, FUT4, KIT, MME, MUC1, NCAM1, NT5E, TNFRSF8
